Gene lists read by software from the paper's tables and supplementary files (Rummagene). Names were converted to human gene symbols, whatever the organism studied; row order is not kept.

Genes (11): BDNF, CCL2, CD163, IL1RN, IL6, MMP9, MPO, S100A8, S100A9, S100B, SPARC
Column: 421_2022_Article_5068.nxml--Parameter
Caption: these results, since for IFN-y, IL-1ß, IL-8, IL-17a, CCL-2, MMP-9 (post), and SPARC (Table **4**)  Prognostic association values between venous and capillary blood data using linear regressionIL-1ßIL-1raIL-6IL-8IL-17aIFN-γCCL2MMP-9SPARCCD163S100A8S100A9S100BBDNFMPO

Paper: PMC9813032
